Source: Rummagene, which extracts columns of genes from supplementary tables. Genes are given as human symbols even where the study used another organism, and not in the table's order.

Genes (2262): SEPTIN6 PCDH1 SLC4A1AP PSIP1 UVRAG RABGAP1 SH2D5 OTUD5 TRAFD1 ZFP36L1 DIS3L2 SCARF2 PDE11A CAMK4 OSBPL7 NOL8 ADCY6 IRF2BP1 IGF2BP2 SMG7 MBD1 CEP192 IQGAP3 MARCHF3 DGCR8 NEMF PSMF1 CACTIN RPS2 DSTN CARMIL2 GAS2L1 POLD3 TFPT DENND5A HSP90AB1 NPM1 HSFY1 CHCHD3 CIC TRAPPC12 HEXIM2 LIN37 SURF6 TBC1D1 ATP11A HSPA4 ZC3H4 BRAT1 PNKP FCHSD2 HADHA PCDHGC3 CAST ACSS2 PDLIM7 GPATCH8 KIF7 DLG5 AKT1 CCDC102A EEF2 MXRA8 LRRC1 PYGB CTAGE1 SGTA OSMR RFFL MCRIP2 CLTA PRKD3 MAPK1IP1L PEG3 TFAP4 PRPF3 HLA-C GIGYF1 SMAP2 EPRS1 ERBB2 PANK4 EFR3A ATP2A2 DSN1 MYH15 ZHX3 ZFC3H1 PPP4R2 TTC39A PSEN1 TCEAL3 SCLT1 SCAF1 PPP1R7 PHF2 KIAA1671 ZNF654 NCAM2 NKAP RRP12 SP100 GOLGA3 TCF20 U2AF2 ARFIP1 NGDN ZC3HC1 RSF1 KIZ CLTC EEF2K PRRT3 HNRNPD KLF3 ADAMTS12 KIF3A ANXA2 TRAF2 DBN1 UACA JUND CTR9 ARAP1 AHNAK ZNF217 GRAMD4 ARHGAP12 NCOA5 PRP4K BACC1 DHX34 ZNF440 MAGED2 FKBP15 SLC7A6OS FLCN FDX1 CSTF2 CRTC3 THOC2 CD99 NDUFV3 CBX5 NKTR WDR70 TRIM47 ADAR PI4K2A TIAM2 PSMD1 TRMT1 ACLY TCP1 USP39 ZNHIT6 GPHN GTF3C3 RSL1D1 PPIG FASN MIGA2 NAMPT PTDSS2 RBM10 XPR1 GTF3C1 THRAP3 RNF25 DBR1 TNS2 UBE4B KIF23 NDE1 CDC42BPA H1-2 CDK1 LRRFIP1 KLC2 ILRUN ZBTB18 CDK11B FAT1 HMG20A FAM177A1 ADD1 MON1A ERC1 PITPNC1 TBC1D15 MTCL2 CENPT ULK1 TJP2 SEPTIN7 OSBP2 VDAC2 XRCC6 INPP5E CREBBP UFD1 SMARCD3 ING5 EPB41L1 EIF3G DSP PBX2 RPL13 DCAF6 TRIM24 ATP13A1 RRP1B SRP72 ATRIP HNRNPK DYNC1H1 CAMKK1 TCOF1 TTYH3 MAP3K3 DOCK6 RMDN3 LPGAT1 GRIP2 ZC3H14 SOCS6 LIMCH1 CDC42BPB RETREG2 ELFN1 MEX3D DNAJC5 ZSCAN18 RBM5 MRTFA BSN DDX50 TERF2IP RRAGC TSC2 USP34 LIMD1 STAG2 ERCC6L UBR4 TRIP6 FRY ENSA ANKRD2 RGS7BP WARS1 PSD3 CBX8 PAK2 ABRAXAS1 ARHGEF12 EAF1 DTL NUP133 KIAA0930 RPL21 PARN UTP20 FAF1 HSPA8 MTMR12 ODF4 GTPBP1 MYO18A WRNIP1 MARK3 DPM1 RPRD2 NEDD1 PNPLA6 TPI1 PELP1 NCBP1 ERF MADD DVL3 RETREG3 CLNS1A POLR3E MAX LARP4B LRRC47 DNTTIP2 RBMX ZNF629 RPL12 FXR2 AHNAK2 SPATA13 MGA AHCTF1 KIF22 NOP2 KLC1 AMPD2 ARHGEF2 HNRNPM PRKDC ZCCHC8 ANKS3 AAGAB PDCD4 ATXN7L3 EIF4G3 THOC1 MTFR1 CD2BP2 ATAD2 ILF3 BBX CTU2 ARHGEF11 BNIP2 TRIM37 CDYL MPZL1 STK11IP WDTC1 SRSF3 HCFC1 ZNF644 RELCH NOP58 TOR1AIP1 AKAP9 GATAD2A CENPC SP1 SSH3 PCM1 MARF1 SSR3 CUL7 IQSEC1 MYSM1 OPTN CLIP2 LRRFIP2 NOLC1 RPL28 RABEP1 FIP1L1 BLOC1S3 SAFB ITPRID2 PIMREG EIF2A EDF1 C11orf96 BCR CCHCR1 JMJD1C BAZ1B SNRPD2 PTPN12 CCNY PALM GPATCH1 JUNB CCP110 YJU2B EIF4ENIF1 SLIRP MAP3K2 CLK1 BCLAF1 CDK18 NDRG3 PDS5B DDX41 CDR2 RPL15 CDH11 RNF213 MIEF1 DDX51 SMG9 FTH1 TGFB1I1 CNP ATRX ATP11B COG4 PABIR2 PPHLN1 RPS15 SAMD4A SSR1 SOCS4 BCL9 EFTUD2 LARP4 IRF2BPL QRICH2 ZNF740 SF1 IFNAR1 PATJ RANBP2 HECTD1 LZTS2 PWWP2A TTC23 CEP68 CBR3 CDK12 CERT1 TUSC2 RBM12 WIPI2 UNC93B1 BCL7C CCDC12 H1-5 SSH2 MACF1 SLC35B2 TMEM51 POLR1F NOL9 RELL1 SLC4A2 HIRIP3 RPS6KA3 PSMD2 TJAP1 NFYA TRA2A SCAF8 PLEKHG2 GRIPAP1 SAMHD1 ENAM SRSF9 AIDA ALKBH5 HERC1 ARHGAP17 DUS2 SRRT PANK2 ARGLU1 CAVIN3 FZR1 ID3 TRIM42 UNC45A EFCAB7 PRKRA SEC31A BRD2 RRAS2 RCOR1 PAAF1 SPAG9 PAK4 CAPZB NAP1L1 NUP88 MSH6 DOK1 CARHSP1 PRRX1 CCNYL1 ZNF117 FMN2 USP24 SYDE1 LEMD2 CAP2 NFIA SLK CASKIN2 CDC20 PLEKHG3 NHSL3 MATR3 PKN1 UBAP2L GNAS ATXN2 TLE1 LYSMD2 MYH14 CIRSR STX12 SUPT5H NIPBL ARHGAP21 SYNM LIG1 SRCIN1 MED13L TLN1 VWDE ANP32A SLAIN2 SCG2 UTP3 STK10 ATL1 CLUH FOXC1 GPS1 PRRC2B SNRPF LRCH4 PAK1 OTUD4 CROCC RAF1 LAMB3 PI4KB MAP3K4 TFAM RIPOR1 CKAP4 WDR46 CEP112 KIAA0319L MMACHC CLSPN PA2G4 FBRSL1 ANKLE2 TCEA1 UBE2J1 ADNP RPL29 USP15 RANBP10 FKBP3 PCNX3 ZNF460 MAPRE3 RSRC2 TFIP11 SLC20A2 HNRNPA3 SART1 CDC42EP1 TK1 NFKB2 ERCC6 COPB2 PACSIN3 PRMT3 KPNA4 WTAP ARHGEF17 CENPB PPP1R18 SPIRE1 PCF11 TJP1 KCTD3 COPA CAPZA2 CHAF1B ANKRD11 ASPSCR1 SETD2 TBC1D2B MAP4K4 TSC1 SERBP1 RNF34 HDAC4 PYGL RPS6KA1 EEF1D BCOR ALDH1A2 DIP2B FBH1 DMXL2 CBY1 GPALPP1 AMBRA1 ADAM9 METAP2 PRKAR2A OXTR CDC42EP2 TMEM237 YY1 MAST2 CDK11A SSRP1 NOB1 SCML2 ANKRD34A PAXBP1 NRBP1 COL19A1 SEPTIN11 SLC23A2 AGFG1 LIG3 MOV10 LEO1 VPS26B CCNK ZFR CRYBG3 RARS2 NFKB1 NONO PDCL3 AATF SFSWAP BAZ1A RPUSD2 XRN2 ARHGEF16 CTNND1 RPS9 GABBR2 VIRMA CNTLN PKP4 RBM8A STAR DUS3L FCHO2 IL6ST TMEM119 ROCK2 HSP90AA1 PDLIM4 ZBTB7A ATL2 FRYL CPSF6 EXOSC2 MELK SRSF4 SSBP4 WDR20 CIT AKAP17A KSR1 PRKAR2B RNF4 CPD OR51B6 SAC3D1 RNF20 SMN1 SRRM1 PYGO2 TNFAIP3 AKAP12 DCK DHX29 TOP1 MAP4 TRIM25 TASOR MAVS SP9 AKAP13 KAT7 BET1L CCNH CIZ1 PDE12 CNOT12 SORBS2 DNAJC1 VRK2 DLG1 EHBP1 RPS14 NSD2 FHIP1B SYMPK USO1 ATG2B TPD52L2 RPAP1 MSANTD2 SRFBP1 UPF1 SPAST TRPV3 SUN1 PALD1 ACE VDAC1 CDH8 WRAP53 APEH TANC2 MUC19 PLXNC1 NUCLEOLIN ORC2 LMO7 PARP4 RPL4 DYNC1LI1 UBA1 SF3B1 BICC1 SPATS2L LDLRAP1 SAMD1 PRDM2 DCLK2 MTMR3 WTIP SMARCC2 ENAH GOLGA1 LRRC8A CCDC97 SUMO1 SOX5 TBX2 REEP3 RNF113A SOX9 SNW1 MCM2 STRIP1 MLXIP LUC7L3 RIPK1 PCBP1 ESF1 PSMD11 NCAPH RRM2 RNPS1 RALGAPA1 HMGA1 MSL3 PTBP1 SLC43A2 LIMA1 CHMP2B SYNRG THSD1 ARMC10 MIB2 PTPN13 KIDINS220 AKR1C8 PTK7 RAPGEF2 RERE PALM2AKAP2 RBM34 DNMBP CEP43 KAT6A NFIB FAM234A FAM114A1 JAM3 CELSR1 RRBP1 STX4 WBP11 MTA2 IFIT3 TANC1 HIPK2 SMC4 NBAS CFL1 TCEAL4 ANKRD17 PLCD4 ZNF830 SMARCA4 EFNB3 OSBPL3 RCC1 USP7 PARVB TRAM1 HMGA2 EXOC2 EP400 USP10 TMEM132D TXNRD3 MKI67 GRK2 DTX3L STT3B DDX54 NEK1 NFIX SF3A1 BAIAP2L1 EDC3 ZC3H18 SLC4A7 CLIP1 BRD9 HASPIN ICE1 GAPVD1 PACS1 EEIG2 DGKB HTATSF1 TP53BP2 SQSTM1 FOXK1 CLASP2 USP16 FN1 RANBP3 PLIN3 NF1 EIF5 CNOT2 ZNF446 CELSR3 CEP128 EHD1 RBM15 SRPK1 SSX2IP SNX3 ABL1 WDR59 PIEZO1 HTT NUP107 FAAP100 SCFD1 MAP2 HSF1 SF3B2 RBMXL1 KRR1 MON2 CHERP RPS6KB1 NAA30 TMEM201 VGLL4 PPP1R9B FNBP4 WWTR1 PLEKHA2 PBDC1 RAB11FIP1 GIPC1 OSBPL11 DNAJC2 EPN1 ASMTL MYEF2 WNK1 ARHGEF18 TRIP11 NUP98 DDX20 PCDH17 NIFK G3BP1 LRWD1 NR2F6 MTFR1L CEP135 EMD TSPAN15 UNG SMARCA1 SPEN KIF5B SUGT1 SPAG1 ALDOA ANK1 URGCP CCDC8 BIRC6 BCL7B ADSL ZNF362 HAT1 IGF2R RAPGEF6 NEBL ZNF318 CCNL2 DOT1L RBM33 URI1 EPHA2 CEP250 ZFYVE19 SLC17A5 PURB ATN1 RBBP6 MDH1 FBXO42 ABCA2 UTP18 PRPF6 SHC1 DMWD EIPR1 MEX3C SETDB1 MEF2A MTA1 PHRF1 RACGAP1 KIF1C DIP2C DISP2 TSPYL2 DFFA PPL BRCA1 CUL4A RBMX2 MAP7D1 SART3 VIPAS39 GPBP1 DDX42 KIFC1 HDLBP ZDHHC5 EML4 RHBDF2 AJUBA SIK3 RANBP1 PWP1 TAB2 MIS18BP1 DDB2 BCL2L12 VAMP4 HELZ TGS1 CDC42EP4 ZC3H8 NOP56 PBK PAK6 GTF2I NXF1 RPL3 BRAF PHF10 ADGB PGRMC2 CHD8 CASP7 ZMYM4 PPIP5K2 HJURP MAF1 NAA38 ANAPC4 RBM7 CTDSPL2 PHIP HNRNPLL ARHGAP5 HMGN1 FAM219A MXRA7 ANKIB1 SLC25A16 EEF1AKMT2 GMPS EPB41 TP53 CRIP2 RCOR3 TLE4 FLNA LUZP1 TBC1D10B KMT2A RAVER1 MAD1L1 AEBP2 PNPLA2 NEK4 DNPH1 SPTAN1 CDR2L CLCN7 CDC23 ATG9A NSRP1 NADK USP11 SAAL1 CNNM3 BLVRA SRSF2 ASH2L DLGAP1 FARP1 CSPP1 TCP11L1 CTTN RING1 NCOR2 TNRC18 IARS1 ACBD5 TTC28 DKC1 SLC9A1 SCAF11 DAB2 SYTL2 NUP188 RABL6 TOM1 CAMKK2 TMF1 AMOTL2 RLIM SLC15A4 ILKAP SCYL2 VIM MAP1B ACAP2 SASH1 PNN TBL1XR1 FMN1 RPL30 MCM8 TRAPPC10 HARS2 ZNF768 IQGAP1 AKAP5 GATAD2B GLCCI1 TMCC1 ZNF655 APPL1 ECI2 TMEM94 TRIM33 TSSC4 BUD13 YJU2 SMARCA5 CHLSN CD276 SDCBP SLC12A7 EXOC1 RPS6KA4 KCTD15 RALGPS2 ASAP2 DMAP1 HSPD1 METTL14 SDE2 TECPR2 UBXN7 CFL2 PAICS C12orf43 NCAPH2 ARHGEF1 BAP1 NCBP3 PDGFRA PPP6R3 JADE3 PLPP6 CD38 CENPA RANGAP1 TOP2A KCMF1 SYNE2 ELK3 EPC2 TACC1 ZC3HAV1 TASOR2 EBAG9 ITSN1 MBD3 TNS3 PPP2R5D STOML2 ATXN2L OSBPL1A SLX4 PLEC RNF169 SAXO6 PPIL4 RBM39 ARHGEF26 PRRC2C DTD1 AKT1S1 CBX4 AAK1 PALLD SLC38A1 ARL6IP4 USP53 FHOD1 FAS CAD PDS5A ADD3 DDX24 RASSF8 STAT3 SYAP1 PRKCE EEF1B2 BRD7 CENPF ANLN PSMA3 TRIP10 ENO1 NEK9 STRN4 SNIP1 ABCA1 ATF7IP QSER1 MPHOSPH10 RPS6KC1 PPP1R35 RNPEP SLTM DOCK7 STK3 ZNF148 NCK1 FERMT2 GTPBP4 TARBP2 SCARA5 ESYT1 TOB2 SUN2 SMAD2 VPS51 CCM2 PRDX6 ABTB2 NFKBIL1 GOLGB1 EIF3A SEPTIN4 PRPF38B PXN SSH1 YRDC ADAM22 SLC36A4 XPC PRRC2A BNIP3L PGK1 ATAT1 DIDO1 DIAPH3 FAM53B TRIP12 GSS AIFM1 DBNL CBARP STX1A TRAM2 HPS5 EDC4 IRX1 LARP6 CDC25B KIAA1143 PHKB PTS NFRKB DOCK5 ABCC1 RPS6 TOP1MT MICAL3 CASC3 TACC2 NSFL1C RBM12B CPSF7 SEC61B BRF2 RBM25 CCDC61 IVNS1ABP FRA10AC1 JSRP1 GPATCH4 SH3KBP1 PARVA NCKAP5 KANK2 KLHL36 RPL34 RILPL1 HSPH1 RABGGTB RBM27 TLK1 ZYX MDC1 AAAS SEC16A UBFD1 PLB1 ARID4B YAP1 PTPN1 HAUS6 AFAP1 KPNA2 MAST3 RIPK2 PEX19 GPSM1 WDR44 APBA2 VPS35 EFHD2 RPL18A NAGK ZRSR2 API5 DOCK1 XRCC1 CHST14 STARD13 FLII SNRNP200 SCRIB CHAF1A KDM5C MED19 RBBP7 HELZ2 SEPTIN9 PER3 ARID4A MLF1 RAD23B ENTR1 TERF1 YBX1 NCOA3 THOC5 KAT8 FAM186A TNFRSF19 NELFB PAXX RPS27 SENP7 GCN1 PFKFB2 PPP4R3A UBE2O TDRP ERCC5 MIA3 H1-10 EIF2AK4 MTDH CAPZA1 PACS2 SYNC GTF2F1 MNAT1 ZNF106 CTNNB1 DHX8 PCNP PEBP1 SRSF11 POLR1G INF2 ZFYVE26 SNRNP27 WASHC2C MYC DUT IFT43 SH3BP5L RAPGEF1 NELFA KMT2D PEA15 LHX2 FMNL2 PDHA1 C17orf75 MICAL1 AKIRIN2 MIER2 MLLT1 PHF6 TESK1 PTDSS1 TRIM28 PRAG1 ALS2 BAG6 MCRIP1 AGGF1 MYCBP2 MTERF3 MTMR6 PENK CDK16 PAGR1 ZNF672 DST AXIN1 EIF4A3 MAP1S TBXA2R ARHGAP32 GTF3C4 PFKP CENPI RNH1 SIPA1L3 SUDS3 ANKRD28 ISYNA1 POLH IBTK CDC26 FAM174C SNAPIN TPD52L1 KDM4A SH3GL1 ZBED6 RPP30 ZNF267 RPL27A WIZ CLIP4 WIPF2 GGT7 SEC23A ANO6 RIN1 CIAPIN1 FOSL1 CAMSAP1 ROBO1 CLINT1 PI4KA MPHOSPH8 KLHDC4 PDE7A LATS1 BCKDHA RRP8 PPP1R14B CCDC6 BRD8 HDGF SRF MTX3 DCTN1 LPIN2 MTM1 TBC1D9B SRPK2 RUSC1 ZNF521 YLPM1 WDR47 CAMSAP2 ASAP1 SP110 RALBP1 BABAM1 ELAVL1 PHF12 TOP2B TMEM245 RIF1 LSM14A DDX21 PJA1 PDE4B STAU1 DENND5B EIF3F EPB41L2 BICRA WDHD1 DYNC1LI2 USP42 SUFU JPT1 LIMK1 SRGAP3 STK26 ARFGAP3 GRHPR HMGXB4 SMARCAD1 PLCD1 MAPK14 NUFIP2 LEMD3 STRN PTOV1 RCHY1 EIF4G1 DYNC1I2 SETD1B SIRT1 DCP1A PIKFYVE ARHGAP28 PSMC3 TBC1D4 GPN1 PRKAB1 CNOT4 PLCD3 EGLN1 SAPCD2 PAPOLG PABIR1 PALM3 PTPN14 ZDHHC8 SRSF1 SAMD4B KGD4 OFD1 ITPKB TRIM56 HDAC2 KPNA6 NOL7 CLK2 SREK1 ELL MARCKSL1 SPECC1 MYPN C2CD4C PPP1R12A HABP4 TOE1 ATF7 ABI1 TAOK2 EIF5B NUCKS1 RIC8A KDM2A ARK2N TMOD3 EP300 NSD1 POLR2A DONSON PRPSAP2 C9orf78 CRTC1 POLDIP3 EIF2B4 OSBPL5 PPP1R3D IFT54 AVEN HMOX1 ETV6 SAV1 PLEKHF1 EIF2B5 HNRNPUL1 PRKAR1B CCDC93 PDHX RAD18 STAT1 BRD4 LMNB1 NECAP2 RNASEH1 PARD6G PABPN1 HACD3 PAFAH1B2 BOD1L1 CDCA3 KTN1 PTMA AKAP6 SORBS3 MVD EIF4G2 TBC1D9 PPM1H NPM3 GNL1 XPO4 NHSL1 TRIOBP AP3B1 DNAJA1 RPL14 NCOA2 GPRASP2 SSB LASP1 RICTOR G3BP2 S100A13 PRKCA ZSWIM8 PARD3 SRC R3HDM1 NUP35 SMG6 PLEKHG4B UBE3C TAF12 ANKHD1 NUF2 DAP FYRD1 GAS7 ATXN7L3B PHF14 CSNK2B INCENP CYS1 UBL7 PKMYT1 BCLAF3 RNF214 FOXO3 ELF1 TOM1L2 ADCY9 PRKAA1 DNM1L ZCRB1 THUMPD1 CARMIL1 KIAA1328 NAV2 TFE3 TSC22D4 SMG1 MAP1A TAOK3 RAB11FIP5 ZEB1 EIF4H RAPH1 SPECC1L CLN3 DNMT1 SUPT6H RPTOR SLBP RBM4 NCK2 FNBP1 TBC1D5 FAM76B UBE2E3 LRP6 PHF3 FOXK2 STIM1 SKP1 RAP1GAP PATL1 MORC2 ITPR1 DNAJB6 RRN3 RTN3 ARFGEF2 RSBN1L MLH1 ZFHX4 SH3BP4 INTS10 NOC2L PSMD8 LPIN3 GYS1 TNPO2 NFIC NRDC GLIS3 PRR3 CTNNA1 RAB3GAP1 WDR77 DCAF8 ERRFI1 ATP10A MCM3AP SMPD4 C1QBP HECA ARID1A FNDC3B NMT1 EVA1A PFKL PKN2 SLC5A3 UBAC1 ARHGAP31 MAP3K11 SUCO CD2AP U2SURP CD44 NMD3 UIMC1 ANK2 BCL9L CREM NSUN2 NUP153 OSBP GPSM2 MTCL1 MEF2D PPP1CA GPATCH2 ARNT RB1 RBM6 QSOX2 CDS2 CDK5RAP2 LRRK1 PRPSAP1 DNER OTUB1 RPS11 ACSL3 ZNF687 TERF2 CALD1 EXOC7 PLEKHA4 MEOX2 FUNDC2 GRAMD1A HNRNPA1 USP47 PHKA2 CELF1 CHTF18 BRSK2 CEP55 ODF2 DOCK10 STRN3 PRDX2 TOMM22 TUT1 YTHDF2 NOPCHAP1 RBSN CCDC88A SH2D4A ALG3 MYOM2 ZFPM2 LRRC41 SIK2 CANX BCAS3 N4BP1 ACTL6A SYNPO BICD2 ZBTB44 IRS1 HDAC1 SRSF6 HERC2 CAP1 RAI1 DHX16 LAMTOR1 SIRT2 ACSL6 MPRIP WDR62 SDAD1 CCDC86 NEDD4 MICALL2 NRBP2 BZW2 GBF1 PPFIA1 KANK1 SPTBN1 NAB2 ST13 GEMIN8 CXorf38 NELFE TMCC3 PLEKHG5 SEPTIN5 PRUNE2 LYVE1 BIN1 MTMR2 RBM23 DAXX KDM2B MCM4 NGRN MVP NCAPD2 RIOK2 ZNF326 ARRB1 PIK3C2B BZW1 FAM193A CHD4 TEX2 TOM1L1 BEGAIN PHACTR2 SKIC2 PRR12 SRSF10 MECP2 CWC22 SON ETV3 VAPB MCMBP PRKAR1A SOX6 ZNF638 SGPP1 RGS3 RAB12 POGZ CYBRD1 VCPIP1 EVI5 ZNF804B SEC14L1 STXBP5 CCDC85C MAPKAP1 CEP170 SCYL1 SRRM2 ZNF608 RBM15B LGI3 MICALL1 EIF4B ANKRD13D MCOLN1 MLF2 DDX39A PTPN2 USP8 PTMS PSEN2 SIPA1L1 LARP1B KCTD5 CHD2 RTL1 MRGBP AP3D1 EHD2 TP53I11 BAG3 SAFB2 TOX4 BPTF EAPP PHC3 STUB1 BAG2 SNX1 ARHGDIA RHBDF1 KHSRP KATNIP SNAP23 ELK1 HSPA4L TLK2 SET NUMB C1orf35 MCRS1 WAC HP1BP3 LUC7L WWOX ANAPC1 HLA-A FAM111A PSMB10 SIDT2 GTPBP6 GFPT1 MTSS2 EIF4EBP2 KLC4 IWS1 MINK1 SYNE1 ZMYM2 KMT2B SCAMP1 CLASP1 FAM169A RPS3 NAV1 ABHD12B SND1 KDM1A RNF168 TOMM70 TPR CEP170B RPL17 EHBP1L1 PGM1 LARP7 CLK4 SZRD1 ESYT2 OCIAD1 USP6NL CCDC43 CDCA5 POP1 ZBTB21 NCOA7 TPX2 APC PGM2 MCM3 RPL23A TMEM214 CPSF1 NUP93 MYO1C CHP1 RBM14 MED24 ABI2 UTP14A PPP1R10 RBM26 NPHP1 HNRNPUL2 SCNM1 TMEM87A ATAD1 NUP214 CDK7 ACIN1 DDX55 EMSY CEP131 HNRNPC CHD9 ABCF1 RPAP3 EML3 FBXW9 RNPC3 UHRF2 LBR ADGRL1 WDR4 ERG PUM1 RAE1 SNRNP70 REPS1 TWF2 RFX7 USP20 HEATR6 PRKD2 RNF31 TMX1 TIMELESS SCAP XIRP1 CDK13 CHMP3 FOXJ3 CTTNBP2NL TTC33 CCAR2 FBL RTKN EVL LSR CBL USP9X NAP1L4 GPRIN1 FAM117B TMEM40 PGRMC1 DLGAP4 EXOC8 FGD1 EOMES TOMM34 ZFPM1 SMIM1 EML1 OGA NIBAN1 SARM1 GNG12 PLCH1 CAPG SRSF12 ARFGAP1 VCL SPIRE2 CPSF2 KPNA3 TBC1D25 WDR33 FLYWCH2 TNRC6B ANKRD26 GORASP2 TMEM131 PHACTR4 SBF2 NCAPG PKM MAP3K20 NCOR1 PCBP2 SIN3A AKAP11 EPB41L5 CCNL1 PUM2 GAPDH CHAMP1 PPFIA3 SRGAP1 MFAP1 PEAK1 NFATC2IP FRMD6 MYOF WDR26 PLEKHO2 ARFGAP2 ZMYND8 KNOP1 H1-4 NF2 AFAP1L1 SPINDOC SMARCC1 TRPM3 ARHGEF7 C8orf33 TCF3 OXSR1 TRIM3 NFATC2 ZRANB2 ARAF BRF1 SACK1H DCP1B EPS15L1 ITSN2 MYH10 RBM17 KIF1B DNAH11 PML FAM53C DDX1 CETN2 ISL2 MEPCE PRCC NACA CHD1 SETX CEBPZ MAN2C1 C2CD5 SRCAP TWF1 ESCO2 EPS15 CLASRP FNBP1L ACACA RASAL2 INA ZNF316 PKD2 DNAJC21 PTPN23 SVIL LUC7L2 AFF4 KHDRBS1 ARHGAP35 TTC17 FUNDC1 NFXL1 OR6C6 SH3PXD2A POLA2 GTSE1 PBXIP1 SLC20A1 ZDHHC14 ZDHHC18 SUGP1 PGM3 ZZZ3 DNTTIP1 EIF3B PPP1R13L OGFR CTPS1 SRSF7 ZNF609 HUWE1 EXOC3L1 MAP2K2 ARHGAP1 NCOA6 PCIF1 IKBKB COL28A1 LMNB2 TLE3 VASP LMNA RTN4 PSME2 ZNF513 SKA3 MAP3K7 ABL2 SLC16A1 RPLP2 DENND4A NFATC4 MYO9B PLEKHM2 AASDHPPT RBL2 BRD3 TEAD1 PDAP1 SCN9A NIBAN2 IQSEC2 RFC1 PHF8 NCAPD3 KDM1B STARD3NL IGF2BP1 NMNAT1 NBN EIF2S2 WAPL TAOK1 PRPF40A ZC3H13 RTTN STK39 SNTB2 DENND1A CCDC9 PNISR LARP1 NHERF1 MIDEAS BYSL PTK2 SUZ12 SCAMP3 NAF1 CHD3 RIOK1 AKAP8 HSPB1 SH3BP1 PPAN DENND4C EIF2AK3 TSLIG2 ZNF639 LRCH3 ZFP91 DDX3X SGSM3 PDE8A DCUN1D5 CAAP1 COPE SAP130 NANS PHLDB1 YTHDC1 CDC25C DEPDC5 MED1 MCM6 SLC35H1 TPD52 GIT1 MIIP UQCRC1 TXLNA PLAA NFATC1 KRI1 MAP7D3 LIN54 MYBBP1A SNX27 UNK PCYT1A GCFC2 CPAP BAD FMNL1 OSBPL8 SENP3 SEC22B TAB1 EIF4EBP1 H1-3 TP53BP1 STMN1 TRA2B GALNT7 TTLL12 PDCD5 REEP4 ITGA4 ANKRD27 PRC1 CRAMP1 IRF2BP2 ABCC2 TMPO GOLGA4 CSTF2T IMPDH2 RBL1 SPATA18 EIF3J STIM2 HNRNPA2B1 PPFIBP1 CLK3 H4C1 HNRNPU KIF4A EPN2 CLVS2 LXN MYH9 DPYSL2 MARK2 KIF13B HDGFL2 C1orf52 CSTF3 FARP2 PDXDC1 GIGYF2 SP3 SAP30 NUMBL BRPF1 PITPNM2 SRSF8 CAVIN1 OSBPL10 ITPR3 ARHGEF6 ZNF280C FNDC3A ATF2 WDR48 SUB1 PITPNM1 HBS1L ZFP36L2 PIK3C2A CDK17 HS1BP3 UBR5 ANKS1A HSPB6 ARHGEF40 ARHGAP10 RALY SEMA4B NUMA1 ISCU SNUPN
Column: mmc3.xlsx-S1_-_Phosphoproteomic_dataset_o-Unnamed_3
Caption: 2494 proteins in the DasR/A204 comparison across all three biological replicates (Fig. 1C and **Table S1**)  Table S1Phosphoproteomic dataset of PazR vs parental A204

Paper: PMC5673060 (part 2 of 2)
